Paper: PMC5516853 (part 8 of 9)
Gene lists read by software from the paper's tables and supplementary files (Rummagene). Names were converted to human gene symbols, whatever the organism studied; row order is not kept.

Column: npjsba20161-s3.xls-Sheet1-Unnamed_56
Caption: The feature-selected genes that switch activity between groups at each transition are listed in **Supplementary Table S2**  Click here for additional data file
Genes (1213): AANAT ABAT ABCA1 ABCC2 ABCC6 ABCC8 ABCG5 ABLIM1 ABLIM3 ABO ABTB1 ACAP1 ACKR1 ACKR3 ACOX2 ACSM3 ADA2 ADAM11 ADAM19 ADAM22 ADAM28 ADAM7 ADAMTS15 ADAMTS6 ADAMTS9 ADAMTSL1 ADAMTSL2 ADGRF5 ADGRG1 ADGRG5 ADH1C ADH4 ADH6 ADIRF ADRB1 ADSS1 AFAP1L2 AFMID AGBL1 AGR2 AHDC1 AHNAK AHNAK2 AKAP3 AKR1C1 AKT2 ALAS2 ALDH3A1 ALDH3B2 ALDH6A1 ALDOB ALOX15 ALPK2 AMBP ANG ANGPTL4 ANK1 ANK3 ANKRD60 ANKRD9 ANPEP ANXA10 ANXA13 AP1M2 AP3B2 APBB1IP APOA1 APOA5 APOE APOH APOM AQP3 AQP5 AQP7 ARFGEF2 ARHGAP18 ARHGAP22 ARHGAP27 ARHGAP30 ARHGAP4 ARHGEF12 ARHGEF16 ARHGEF5 ARID5B ARL14 ARL4C ARRB1 ARRB2 ARRDC1 ARVCF ARX ASCL1 ASPM ASS1 ATAD2 ATF5 ATP2A3 ATP8A2 ATP8B3 AURKB AXIN2 BAALC BACH1 BAIAP2L2 BAIAP3 BCL11A BCL2A1 BCL2L1 BCL2L10 BCL2L15 BDKRB2 BEAN1 BEND4 BEND5 BIN1 BMP1 BMP2 BNC2 BOC BPIFB1 BPIFB4 BST1 BTK BUD23 C10orf90 C10orf95 C11orf86 C16orf89 C1QA C1R C1S C1orf116 C1orf94 C20orf141 C21orf58 C3 C4BPA C4BPB C5 C5orf46 C9orf152 CA9 CACHD1 CACNA1B CACNA1D CACNA1G CACNA1H CACNB1 CACNB2 CACNG1 CACNG4 CADM3 CADM4 CALCR CALHM2 CALHM3 CAMK1G CAMK2B CAMK2D CAMKK1 CAMTA1 CANX CAPG CAPN13 CASQ2 CAVIN2 CBARP CCBE1 CCDC106 CCDC13 CCDC138 CCDC169 CCDC24 CCDC3 CCDC80 CCDC85A CCL16 CCL22 CCL26 CCNE2 CD276 CD300A CD300LF CD59 CD7 CD72 CD74 CDH1 CDH11 CDH12 CDH17 CDH2 CDHR5 CDK14 CDK9 CDKN1C CDX2 CDX4 CEACAM1 CEACAM5 CEACAM6 CELF3 CEP41 CFAP157 CFAP251 CFAP43 CFAP96 CFB CFD CFH CFI CGN CHAD CHN2 CHP2 CHRNA3 CHRNB2 CHST11 CIMAP1B CITED2 CLCA1 CLCN5 CLCNKB CLDN2 CLDN7 CLEC4E CLIC3 CLIP3 CLMB CLMP CLPB CLRN3 CMTM1 CMTM3 CNIH3 CNKSR3 CNTN1 CNTN2 CNTNAP1 CNTNAP2 CNTROB COA1 COG1 COL15A1 COL22A1 COL25A1 COL4A1 COL4A2 COL5A1 COL5A3 COL6A3 CORO2B COXFA4L3 CP CPB1 CPB2 CPLX2 CPT1A CPVL CPXM2 CRACDL CRB1 CREB5 CRISPLD2 CRLF2 CRX CRYAB CRYBA2 CRYBB1 CRYBB2 CRYM CSPG5 CST1 CST2 CST4 CTAG2 CTHRC1 CTLA4 CTSS CTTN CTTNBP2 CUL9 CXCL12 CXCL16 CXCL3 CXCL5 CXCR4 CYP1B1 CYP27C1 CYP2S1 CYP3A5 CYP3A7 CYP4F11 CYP4F2 CYP4F3 CYRIA CYTIP DAB1 DACT1 DBF4B DCDC1 DCDC2 DDA1 DDC DDX4 DDX49 DEFB1 DEFB121 DENND6B DGKI DGKQ DHDH DHRS2 DHRS3 DHRS7C DHX8 DIP2A DISP2 DKK2 DKK3 DLC1 DLG4 DMPK DNAH10 DNAI2 DNAI3 DNAJA4 DNAJC15 DNAJC22 DNASE1 DNPH1 DOCK10 DOCK2 DOCK4 DPPA5 DPT DRC5 DRD4 DSCC1 DSE DST DUSP10 DUSP6 DUX1 DYNLT5 E2F1 EBF1 EEF1AKMT2 EEIG1 EFCAB6 EFEMP1 EGFR EGR2 EHF EIF2AK3 EIF4E ELANE ELF3 EML2 EMP2 EMX1 ENC1 ENO3 ENPP1 EPB41L2 EPB41L4B EPB42 EPCAM EPHA8 EPHB1 EPHB2 EPN3 EPS8L3 ERBB3 EREG ESAM ESCO2 EVA1C EXD3 EXOC3L4 EZHIP F13A1 F2RL2 F2RL3 F5 FA2H FABP4 FAM107A FAM131A FAM163A FAM53A FANCB FAT3 FBN1 FBXL12 FBXL18 FBXL22 FBXO32 FCAR FCER2 FCGBP FCHSD1 FFAR1 FGA FGF1 FGF18 FGFR4 FGG FGL1 FHIP2B FILIP1 FKBP1B FMN2 FMO5 FN1 FNBP1 FNDC4 FOS FOSB FOXA2 FOXE1 FOXP2 FOXRED2 FRMD6 FRMD8 FST FSTL1 FUT6 FXYD2 FYN GABRA5 GAL GALNT18 GALNT4 GARIN3 GARIN5B GASK1B GC GCAT GFRA1 GFRA2 GGN GINS2 GJB1 GK GLDC GLP1R GLS GLTPD2 GLYAT GLYCTK GMDS GNAS GNG4 GNLY GOLT1A GORASP1 GPAM GPC4 GPC6 GPD1 GPR15 GPR52 GPR87 GPRC5B GPX2 GRAP GRB10 GRIA1 GRIA3 GRIN1 GRIN3A GRIP1 GRM5 GRTP1 GSN GSTA1 GSTM4 GSTT2 GTPBP1 GULP1 GYG2 H1-7 H2BC13 HABP2 HACL2 HAP1 HAS1 HAS2 HBEGF HDAC5 HELLS HES1 HES2 HEY2 HGF HHIP HHIPL2 HIF3A HIPK2 HIVEP3 HLA-DMB HLA-DPA1 HLA-DQB1 HMCN2 HMGA2 HOPX HOXA3 HOXA5 HOXD10 HPD HPSE2 HRH3 HS3ST3B1 HSD17B14 HSD17B2 HSF2BP HTR3C HTRA3 HYDIN ICAM2 ICOSLG ID2 ID4 IDUA IFI27 IFI30 IFITM1 IFITM2 IFITM3 IGF1 IGFBP1 IGFBP5 IGFBP6 IGFBP7 IGFL1 IGFL2 IGLON5 IGSF9B IKZF1 IKZF3 IL11 IL1RN IL32 IL36B INHBA INHBB INKA2 INPP5D INSC INSL3 IQGAP2 IQSEC3 ISG20 ISLR ITGA11 ITGA2 ITGB4 ITGB6 ITGB8 JARID2 JUN KANK1 KANK4 KAZALD1 KCNC2 KCNC3 KCNE2 KCNE3 KCNE4 KCNG1 KCNIP3 KCNIP4 KCNJ10 KCNJ15 KCNJ16 KCNJ2 KCNJ5 KCNJ6 KCNMA1 KCTD11 KDM6B KHDC3L KHDRBS3 KIAA1217 KIAA1549L KIF1A KIF1C KIF27 KIF6 KIFC1 KIR2DS2 KITLG KLF9 KLHL31 KLK10 KLKB1 KNG1 KRT15 KRT4 KRT6A KRTAP3-1 KRTAP4-12 L1CAM LAMA4 LAMC2 LCE3D LCN2 LCNL1 LCP2 LDLRAD4 LEF1 LEFTY2 LGALS13 LGALS2 LGI2 LGR5 LHPP LILRA2 LILRB3 LIMK1 LIN37 LMCD1 LMF1 LMO7 LONRF1 LOX LOXL2 LPAR5 LPCAT2 LRP1 LRRC4 LRRC69 LRRC8C LRRN3 LSR LTA LTB LTBP2 LTBP4 LTC4S LUM LY6E LYZ MAF MAFB MAMDC2 MAN2C1 MAOA MAP2 MAP3K10 MAPK11 MAPK12 MARCO MARVELD3 MBOAT2 MCF2L MCM2 MCM5 MDM2 MEIOC MEX3B MFAP4 MGAM MGAT3 MIA2 MITF MKI67 MLXIP MMAB MME MMP1 MMP10 MMP19 MMP2 MMP7 MMP9 MN1 MOB3B MRC2 MROH2A MS4A7 MSI1 MSMB MSS51 MT1F MT1X MTG2 MTHFR MTMR8 MTNR1B MTSS1 MTUS1 MUC1 MUC12 MUC13 MUC5AC MUC5B MUCL3 MUSK MVK MYC MYCN MYH11 MYH14 MYL7 MYL9 MYLIP MYLK MYLK2 MYO10 MYO1A MYO7B MYOCD MYRFL NACC1 NAGLU NASP NAV2 NCDN NCF2 NCF4 NCOR2 NCR1 NCR3 NDNF NDST1 NDUFS1 NEB NEK6 NELL1 NEUROG2 NEUROG3 NGF NHLH1 NKD1 NKX6-1 NLRP3 NME8 NMU NOS1 NOS1AP NOX4 NPAS3 NPFF NPHS1 NPTX1 NPY1R NR0B1 NR1H4 NR3C2 NR4A2 NR5A2 NR6A1 NRCAM NREP NRG1 NRG2 NRL NRROS NRXN1 NRXN2 NRXN3 NSMF NTN5 NTS NUDT7 OBP2A ODAPH OGDHL OLFML2A OLFML3 OR1C1 OR51E2 OR7C2 ORM1 OSBPL7 OSR1 OXCT2 P2RY2 P3H2 P4HA3 PABPC1L PACSIN1 PAK5 PARD3B PBX4 PCDH1 PCDH10 PCDH7 PCDHAC2 PCDHB13 PCDHGA10 PCDHGA3 PCDHGC5 PDE11A PDGFB PDGFC PDGFD PDGFRL PDILT PDK4 PDLIM4 PDLIM5 PDLIM7 PEAK1 PEG10 PGLYRP1 PGM2L1 PHIP PHLDB3 PI3 PIK3AP1 PIK3CD PKD1L2 PKDCC PKHD1 PKIA PLA2G5 PLAAT4 PLAC8 PLAT PLCXD2 PLD1 PLD4 PLEK2 PLEKHO1 PLIN5 PLPBP PLPP4 PLSCR2 PLXDC2 PLXNA4 PMEPA1 PNMA8B PODXL POFUT2 POSTN PPARA PPARGC1B PPBP PPFIBP2 PPL PPM1J PPM1L PPP1R13L PPP1R14A PPP1R14C PPP1R1A PRAC2 PRDM1 PRDM8 PRELP PREX1 PREX2 PRR30 PRRX2 PSG1 PSG3 PSMB8 PSMB9 PTGDR2 PTGER2 PTGER3 PTGS2 PTPN5 PTPRK PTPRN2 PWWP2B R3HDML RAB26 RAB37 RABEP2 RAC3 RALGAPA1 RALGPS1 RAPGEFL1 RARRES1 RARRES2 RASGRF2 RASGRP3 RASL10B RASL11B RASSF1 RAVER2 RAX RBBP6 RBFOX3 RBP4 RCCD1 RCN3 RDH10 RDH12 RET REXO1 RFTN1 RGL4 RGR RGS12 RGS3 RGS6 RGS9BP RHBDL1 RHBDL2 RHBG RHCG RHD RHEBL1 RHOB RHOBTB2 RHOD RIBC1 RIBC2 RIMBP2 RIMKLB RIMS1 RIOK3 RMI2 RNASE4 RNASE6 RNF43 RNF8 ROBO3 ROR2 RORB RPL13 RS1 RTBDN RTF2 RTN4RL2 RUNX2 S100A2 S100A7 S100A8 S100P S1PR2 S1PR5 SALL4 SAMM50 SARDH SCARA5 SCG2 SCG5 SCGB2A1 SCGB3A1 SCGB3A2 SCIMP SCN4B SCNN1A SDK2 SEC14L2 SEC31B SELENBP1 SELENOP SEMA3C SEMA4G SEMA6C SEMA7A SERPINA3 SERPINA6 SERPINB5 SERPINB7 SERPINE1 SERPINE2 SERTAD4 SEZ6 SFMBT2 SFXN5 SGCA SGPP2 SGSH SH3BGRL2 SHB SHBG SHISAL1 SHISAL2A SHROOM3 SIDT1 SIGLEC7 SIGLEC9 SIPA1L3 SIRPB1 SLA SLAMF9 SLC12A2 SLC12A3 SLC16A2 SLC16A7 SLC16A8 SLC17A3 SLC19A1 SLC1A6 SLC22A8 SLC23A1 SLC25A35 SLC27A2 SLC28A2 SLC2A12 SLC2A3 SLC30A2 SLC38A3 SLC45A1 SLC46A1 SLC4A4 SLC51B SLC52A3 SLC5A11 SLC5A12 SLC5A9 SLC6A15 SLC6A2 SLC6A6 SLC7A2 SLC9A3 SLN SLPI SMAD3 SMARCD3 SMIM24 SMPD3 SNAI2 SNAP25 SNORC SNX20 SORBS2 SOX2 SOX8 SPATA31E1 SPATA31G1 SPDEF SPIDR SPOCK1 SPOCK3 SPPL2B SPRED2 SPSB4 SPX SRC SSMEM1 ST18 ST3GAL6 ST6GAL1 ST6GALNAC1 ST6GALNAC4 ST8SIA4 STAB2 STARD10 STARD13 STC1 STC2 STK32B STOML1 STX11 STX1B SUGCT SULF2 SULT1A1 SULT1C2 SUSD4 SVEP1 SYCE1 SYDE1 SYK SYNE1 SYNE2 SYNE3 SYNGAP1 SYNJ2 SYNPO2 SYT1 SYT3 TACSTD2 TAGLN TANC2 TAPBPL TAS2R3 TBC1D16 TBX1 TBX5 TBX6 TBXAS1 TCAP TCF15 TCN1 TCOF1 TCP11L2 TENM1 TENM2 TEX29 TEX44 TFAP2C TFF1 TFF3 TGFB1I1 THAP11 THBS1 THRAP3 TIMP2 TIMP3 TINAG TJP2 TJP3 TKTL1 TLL2 TM4SF20 TM4SF4 TM4SF5 TMC5 TMEM100 TMEM108 TMEM121B TMEM213 TMEM225 TMEM229B TMEM25 TMEM259 TMEM37 TMEM72 TMSB15A TMT1A TNC TNFAIP2 TNFAIP6 TNFRSF11B TNFSF8 TNK2 TNNT1 TOM1L2 TOP3B TP53AIP1 TP73 TPM1 TPPP3 TPSAB1 TRADD TRDMT1 TREH TREM1 TREX2 TRIM11 TRIM2 TRIM3 TRIM31 TRIM50 TRIM51 TRIM7 TRIM72 TRIM9 TRIML2 TRIQK TRPC7 TRPM6 TRPV4 TSPAN2 TSPAN7 TSPAN8 TSPY1 TSR3 TTC16 TTLL9 TWF1 U2AF2 UBASH3B UBR3 UBTF UCP2 UGT2B4 ULBP2 ULBP3 UNC13A UNC13D UPB1 UPK1B UQCC5 USP51 VASH1 VASN VAV3 VEGFA VIL1 VIP VIPR2 VNN2 VSIG10L VSIR VTN VWA3A WDR38 WFIKKN2 WIF1 WNT4 WNT5A WNT6 WNT7A WSCD1 XKR6 XYLB XYLT1 ZAN ZBED2 ZBTB17 ZBTB46 ZCWPW1 ZDHHC18 ZNF316 ZNF503 ZNF653 ZNF688 ZNF827 ZNF835 ZNF853 ZSWIM8 ZZEF1

Column: npjsba20161-s5.xls-Sheet1-Unnamed_3
Caption: S2; for all others please see the Supplementary Material (Supplementary Tables S1, S3 and **S4**)  Click here for additional data file
Genes (2372): A1CF A2M AARSD1 ABCA13 ABCA5 ABCA8 ABCC1 ABCC4 ABCC6 ABCG1 ABHD15 ABHD6 ABI3BP ABRA ABTB3 ACE ACE2 ACOX2 ACOX3 ACP3 ACSL1 ACSM3 ACTA1 ACTA2 ACTC1 ACTG2 ACTN2 ACTR8 ACVRL1 ADAM12 ADAM23 ADAMTS12 ADAMTS17 ADAMTS18 ADAMTS2 ADAMTS3 ADAMTS5 ADAMTS6 ADAMTS9 ADAMTSL1 ADAMTSL3 ADAMTSL4 ADCY1 ADCY2 ADCYAP1R1 ADD2 ADGRA2 ADGRB2 ADGRD1 ADGRG1 ADGRG2 ADGRG6 ADGRL1 ADGRV1 ADH4 ADORA2B ADRA1B ADSS2 AEBP2 AFAP1L2 AFDN AFF3 AFF4 AFG2A AFM AGBL3 AGMAT AGPAT3 AGPAT4 AGR3 AGT AGTR1 AHNAK AHNAK2 AHSG AIM2 AJAP1 AK4 AKAP19 AKAP5 AKAP9 AKR1C3 ALB ALDH1A2 ALDH1L2 ALDH3A2 ALDH8A1 ALDOB ALG5 ALG9 ALK ALKAL2 ALOX15 ALOX15B ALOX5 ALPK2 ALPK3 ALPL ALX1 AMER2 AMOT ANGPT1 ANGPT2 ANGPTL1 ANGPTL3 ANK2 ANK3 ANKDD1A ANKFN1 ANKRD1 ANKRD10 ANKRD18A ANKRD33B ANKRD36 ANKRD36B ANKRD55 ANKS1B ANO1 ANO4 ANOS1 ANTXR1 ANTXR2 ANXA1 ANXA9 AOC3 AOPEP AOX1 AP1S3 AP3B2 AP4S1 AP5S1 APLF APOBEC3G APOC1 APOC3 APOL6 AQP1 AQP10 AQP3 AR ARAP2 AREG ARFGEF3 ARG1 ARHGAP24 ARHGAP26 ARHGAP28 ARHGAP29 ARHGAP6 ARHGDIB ARHGEF10 ARHGEF12 ARHGEF4 ARHGEF7 ARID5B ARL10 ARL4C ARL6 ARMC8 ARMH4 ARNT2 ARRDC4 ARSD ARSI ARSJ ART4 ASB5 ASCC3 ASGR2 ASPHD2 ASPM ASPN ASXL3 ATP10B ATP10D ATP11A ATP12A ATP1A2 ATP1A4 ATP2B4 ATP6V0A2 ATP6V0D2 ATP7A ATP7B ATP8A1 ATP8B1 ATRNL1 ATXN1 AUNIP AURKC B3GALT6 B3GAT1 B3GNT7 B9D1 BACE1 BACE2 BACH2 BBOF1 BBS9 BBX BCHE BCL11A BCL11B BCL2 BCL2L14 BCL6 BCO2 BEND4 BEND6 BEND7 BHLHE22 BHLHE40 BICD1 BIK BIVM BLM BLNK BMAL1 BMAL2 BMP1 BMP2K BMP4 BMP5 BMP6 BMPR1B BNC1 BNC2 BOC BOD1L1 BOP1 BPTF BST2 BTBD19 BTN3A1 BTN3A2 BTN3A3 C11orf52 C17orf100 C18orf54 C1QTNF2 C1QTNF6 C1S C1orf105 C1orf116 C1orf21 C1orf226 C21orf91 C2orf72 C2orf80 C3 C5 C5orf46 C6orf136 C7orf57 C8B C8orf34 CA10 CA11 CA12 CAB39L CABLES1 CABYR CACNA1D CACNA2D2 CACNA2D3 CADM2 CADPS CADPS2 CALB1 CALCA CALCR CALD1 CALML4 CALN1 CAMK1D CAMK1G CAMK2N1 CAMKK2 CAMKMT CAMKV CAPN3 CAPN6 CARD6 CASQ2 CAST CAVIN1 CAVIN2 CAVIN3 CBLN1 CBR1 CBX5 CCBE1 CCDC141 CCDC169 CCDC177 CCDC184 CCDC186 CCDC50 CCDC66 CCDC68 CCDC80 CCDC81 CCDC85A CCDC88C CCKBR CCL2 CCM2L CCN4 CCNA1 CCNE2 CCNF CD109 CD177 CD200 CD274 CD320 CD47 CD48 CD80 CDA CDC20B CDC25C CDC42BPA CDC42EP5 CDH10 CDH11 CDH12 CDH17 CDH4 CDH6 CDH8 CDK14 CDK5R1 CDKL3 CDKN2B CDKN2C CDON CDT1 CEACAM1 CEBPD CELF4 CELSR1 CEMIP CEP126 CEP128 CFAP157 CFAP300 CFAP91 CFAP95 CFI CFLAR CGA CHAC1 CHAC2 CHAF1A CHCHD2 CHD3 CHD9 CHDH CHEK2 CHI3L1 CHL1 CHML CHN2 CHPF2 CHRDL1 CHRM3 CHRNA3 CHRNA5 CHST11 CHST2 CHST4 CHST6 CHST9 CHURC1 CIART CIDEB CILP CIP2A CIRBP CKAP2 CKMT2 CLCN5 CLDN1 CLDN10 CLDN11 CLDN4 CLEC12A CLEC1B CLEC2B CLEC2D CLEC7A CLGN CLIC6 CLIP4 CLK4 CLMN CLRN3 CLSTN2 CLTA CLVS2 CMPK2 CNIH3 CNKSR2 CNKSR3 CNMD CNTN1 CNTN4 CNTN5 CNTN6 CNTNAP2 COBLL1 COCH COL12A1 COL13A1 COL14A1 COL15A1 COL16A1 COL1A1 COL1A2 COL23A1 COL2A1 COL3A1 COL4A3 COL6A1 COL6A3 COL6A6 COL7A1 COL8A1 COL9A2 COL9A3 COLEC11 COPZ2 CORO1A CORO2A CORO2B COXFA4L3 CPED1 CPM CPNE4 CPPED1 CPQ CPXM2 CR1L CRABP1 CREB3L1 CREB3L3 CREB5 CREBRF CRHBP CRIP1 CRIP2 CRISPLD2 CRLF1 CRYL1 CRYZ CSAD CSF2RA CSGALNACT1 CST4 CTHRC1 CTNNA2 CTNNB1 CTNND2 CTSB CTSH CTSK CTSO CTTNBP2 CUL4A CUL5 CUX1 CUX2 CXCL12 CXCL14 CXCL5 CXCL6 CXCR2 CXCR4 CXXC4 CYB5B CYB5D1 CYBRD1 CYGB CYP1B1 CYP26A1 CYP26B1 CYP2S1 CYP4B1 DAB1 DACH1 DACT2 DACT3 DAPK3 DCAF12L1 DCBLD1 DCC DCLK1 DCLK2 DCN DCX DDIAS DDR2 DDX25 DDX60 DEFB1 DELE1 DENND1A DENND1B DENND2A DENND2C DENND4A DEPP1 DGKB DGKZ DHODH DHRS11 DHRS12 DHRS2 DHRS3 DHX37 DIO2 DIO3 DIRAS2 DIS3L2 DKK2 DKK4 DLGAP1 DLK1 DLL1 DLL3 DLX1 DLX6 DMD DMRT1 DNAH9 DNALI1 DNASE1L3 DNER DNM3 DOCK8 DOK6 DPF3 DPP10 DPPA2 DPPA3 DPT DPYD DRAXIN DSC2 DSC3 DSCAM DSEL DST DTNA DTX3L DUSP4 DUSP5 DUSP6 EBF2 ECM1 ECM2 ECSCR EDA EDDM3B EDN1 EDNRA EDNRB EEA1 EEF1A2 EEF1E1 EFEMP1 EFNA1 EFNA5 EFNB2 EFNB3 EGF EGFL6 EGFLAM EGFR EGLN1 EGLN3 EGR1 EGR3 EHD2 EIF2AK1 EIF2S2 EIF4G3 EIF5A2 EIF5B ELF1 ELF3 ELF4 ELK4 ELMO1 ELMOD1 ELOVL2 EMCN EMILIN2 EML6 EMP1 EMP3 ENDOD1 ENO2 ENOX1 ENPEP ENPP2 ENPP6 ENTPD1 ENTPD3 ENTREP1 ENY2 EOMES EPAS1 EPB41L4B EPB41L5 EPHA2 EPHA3 EPHA7 EPHA8 EPHB1 EPHB2 EPHX3 EPM2AIP1 EPN3 EPS8 ERAP1 ERBB4 ERICH4 ERICH5 ERMAP ERO1B ERP27 ERVFRD-1 ESYT3 ETNK1 ETNPPL ETV1 ETV4 ETV5 EVA1A EVC2 EXD3 EXOSC5 EXPH5 EYA1 EYA3 F2 F2RL2 FA2H FAABTP FAAH2 FABP1 FABP7 FAM110B FAM110C FAM111A FAM114A1 FAM124A FAM124B FAM13A FAM151A FAM162B FAM163A FAM174B FAM181B FAM184A FAM20A FAM20C FAM221A FAM222A FAM234B FAM241A FAM43A FAM78B FAM86B1 FANCD2 FAP FAS FAT3 FAXDC2 FBLN5 FBN1 FBXL16 FBXO2 FBXO36 FBXO4 FBXO6 FBXO9 FCGRT FDXR FER FERMT1 FGA FGF10 FGF12 FGF17 FGF19 FGF2 FGF4 FGF8 FGF9 FGFBP3 FGFR1 FGFR4 FHL1 FHOD1 FHOD3 FIBCD1 FIBIN FILIP1 FILIP1L FKBP14 FKBP5 FKBP7 FLT1 FLVCR2 FMN2 FMO1 FMO4 FMOD FN1 FNDC1 FNIP1 FOS FOSL1 FOSL2 FOXA2 FOXA3 FOXC1 FOXD3 FOXF1 FOXF2 FOXG1 FOXH1 FOXP1 FOXQ1 FREM1 FREM2 FRK FRMD3 FRMD4A FRMD4B FRMD5 FSD1 FSTL3 FSTL5 FTCD FUT1 FUT9 FYB2 FZD1 FZD5 G3BP1 GABBR2 GABRA1 GABRA2 GABRA5 GABRB1 GABRB2 GABRB3 GABRP GAD1 GADD45G GAL GAL3ST1 GALNT13 GALNT15 GALNT16 GALNT17 GALNT18 GALNT6 GAP43 GAS1 GASK1B GATA2 GATA3 GATA4 GBA3 GBP1 GBP2 GBP3 GDA GDAP1 GDF3 GFAP GHR GID4 GIMAP2 GIMAP4 GIPC2 GJA4 GJA5 GJB2 GJB6 GLDC GLI4 GLIPR1 GLIS1 GLIS3 GLRB GLS GLS2 GLT1D1 GLT8D2 GLYCTK GMPR GNA14 GNAL GNAZ GNG11 GNG12 GNG2 GNG4 GNPDA2 GNRH2 GOLGA1 GOLGA8B GOPC GOSR2 GPATCH2L GPATCH4 GPBAR1 GPC3 GPC4 GPC5 GPM6A GPNMB GPR137B GPR155 GPR160 GPR176 GPR18 GPR183 GPR19 GPR27 GPR85 GPR87 GPRC5A GPRC5B GRAMD1C GRB10 GRB14 GREM1 GREM2 GRHL1 GRHL3 GRID2 GRIN2A GRIN2D GRK4 GRK5 GRM7 GRP GRPR GSC GSDME GSN GSTM3 GSTO2 GTF2A2 GTPBP1 GUCY1A1 GUCY1B1 GYPA GYPB GYPE H2AC11 H2AJ H2BC12L H2BC21 H2BC9 H4C11 HACD4 HAND1 HAND2 HAPLN1 HAS3 HASPIN HBZ HCAR3 HCFC2 HCN1 HDAC9 HELLS HES1 HES4 HES6 HEY1 HEY2 HFE HGF HGSNAT HHEX HHIP HIC1 HIF3A HIGD1A HIPK3 HJURP HLA-DMA HLA-DOA HLA-DQB1 HLA-DRB1 HLX HMCN1 HMGA1 HMGCLL1 HNMT HNRNPC HNRNPL HOGA1 HOMER2 HOPX HOXA1 HOXA10 HOXA13 HOXB2 HOXB3 HOXB4 HOXB5 HOXB6 HOXB7 HOXB8 HOXC6 HOXD10 HP HPD HPDL HPGD HS3ST3A1 HS3ST3B1 HS6ST2 HSBP1L1 HSD11B2 HSD17B14 HSD17B2 HSD17B6 HSD3B1 HSDL2 HSF2BP HSPA4L HSPB6 HSPB7 HTR1E HTR2A HTR2C HTR4 HTRA4 HUNK HYCC2 ID4 IDH2 IER5L IFI16 IFI30 IFI44L IFI6 IFIH1 IFIT1 IFIT3 IFIT5 IFNAR1 IGDCC4 IGF1 IGFBP3 IGFBP5 IGFBP7 IGFBPL1 IGIP IGSF1 IGSF10 IKZF2 IL10RB IL11 IL11RA IL13RA2 IL15 IL17D IL17RB IL17RD IL18R1 IL1A IL1R1 IL1R2 IL27RA IL6R IL6ST INA INHA INHBA INMT INPP4A INPP4B INSL4 INSM1 IP6K3 IRF1 IRF9 IRX1 IRX2 ISG20 ISL1 ISLR ISM1 ITGA1 ITGA2 ITGA4 ITGA7 ITGA8 ITGB5 ITGB6 ITGBL1 ITIH5 ITPKA ITPR2 ITPRID2 ITPRIPL2 JAG1 JAK1 JAKMIP1 JAKMIP2 JMY JPH2 JUN KANK4 KAT2B KCND2 KCND3 KCNE3 KCNE4 KCNG1 KCNG3 KCNH2 KCNH8 KCNJ13 KCNJ16 KCNJ2 KCNJ4 KCNJ8 KCNK12 KCNK3 KCNK5 KCNMA1 KCNMB3 KCNQ2 KCNQ5 KCNS3 KCNV1 KCTD12 KCTD14 KCTD16 KCTD21 KDELR3 KDM1A KDM7A KERA KIAA1217 KICS2 KIF14 KIF1A KIF5A KIF5C KIFC2 KIT KLB KLF4 KLF7 KLF9 KLHDC1 KLHL13 KLHL29 KLHL31 KLHL4 KLHL41 KLHL42 KLHL6 KLK6 KLK8 KLRC3 KLRG2 KLRK1 KMT2A KMT5B KNG1 KNL1 KRR1 KRT222 KRT23 KRT24 KRT7 KRTCAP3 KYNU L1CAM L3HYPDH L3MBTL1 LACC1 LAMA2 LAMA4 LAMB3 LAMC3 LAMP3 LAPTM5 LATS2 LAYN LCK LDHC LDLRAD4 LDLRAP1 LEAP2 LEF1 LEPR LEPROT LFNG LGALS12 LGALS14 LGALS3 LGALS3BP LGALS8 LGI1 LGI2 LGSN LHFPL6 LHX1 LHX8 LIMA1 LIMCH1 LIMS3 LIN7A LIN7B LIPC LIPG LIX1 LIX1L LMCD1 LMF1 LMLN LMOD1 LNPEP LNPK LONP2 LOX LOXL2 LOXL4 LPAR1 LPAR3 LPAR4 LPCAT2 LPIN1 LPL LRATD1 LRCH1 LRIG1 LRP1B LRP2 LRP8 LRRC17 LRRC2 LRRC31 LRRC32 LRRC34 LRRC3B LRRC4C LRRC8B LRRFIP1 LRRN3 LRRN4 LRRTM4 LSAMP LTAP1 LUM LURAP1L LY75 LY96 LYPD3 LYPD6 LYPD6B LYRM2 LYST LZTS1 MAB21L2 MACC1 MACROD2 MACROH2A1 MAF MAFB MAGEA3 MAGI2 MAML2 MAMLD1 MAN1C1 MANEA MANEAL MAOB MAP1A MAP1B MAP2 MAP3K5 MAP3K7CL MAP4K1 MAP7D2 MAPKBP1 MARS2 MASP1 MATCAP2 MATN2 MATR3 MBD2 MBL2 MBNL1 MBNL2 MBNL3 MBP MCAM MCF2L2 MCHR1 MCM3AP MCM6 MCOLN3 MDGA2 MDM2 MDN1 ME1 MECOM MECP2 MEGF10 MEIOC MEIS1 MEIS2 MEOX1 MEOX2 MET MFAP3L MFAP4 MFAP5 MFSD6 MGAM MGAT4C MGP MIA2 MICAL2 MICB MIS18A MIS18BP1 MLIP MLLT3 MLYCD MME MMP10 MMP15 MMP28 MMP9 MMRN2 MN1 MNS1 MOBP MOCOS MORC4 MPHOSPH9 MPP7 MPPED2 MPZL2 MRO MSI2 MSMB MSR1 MSRB3 MST1 MSX1 MSX2 MT1E MT1F MT1G MT1H MT1HL1 MT1M MT1X MT2A MTARC1 MTERF2 MTFR2 MTMR11 MTURN MTUS1 MTUS2 MUC15 MUC3B MVP MX2 MXD1 MXI1 MXRA8 MYB MYCL MYCT1 MYEF2 MYL7 MYLIP MYLK MYLK3 MYO3A MYO3B MYO5B MYO5C MYOF MYOZ2 MYRF MYRIP MZT1 N4BP2L2 NAALAD2 NALF1 NALF2 NANOS1 NAP1L2 NAP1L5 NAPEPLD NAT2 NAT8 NAV1 NBL1 NBPF1 NCALD NCAM1 NCAN NCEH1 NCKAP5 NDNF NDP NDRG1 NDRG2 NDRG4 NDST3 NEFL NEFM NEGR1 NELL2 NETO1 NETO2 NEURL1B NEXMIF NFASC NFAT5 NFATC1 NFATC2 NFATC4 NFE2L3 NFIA NFIB NFKBIZ NFYA NGFR NHLH2 NHLRC3 NHS NIBAN1 NID2 NIN NIPAL3 NIPSNAP3B NKAIN1 NKAIN4 NKTR NKX2-5 NKX3-1 NLE1 NLGN1 NLN NLRP7 NMI NMNAT2 NMRK2 NMU NNMT NNT NOD1 NOL4 NOL7 NOSTRIN NOVA1 NPFFR2 NPIPB3 NPNT NPPB NPTX2 NPW NPY NPY1R NPY2R NPY5R NR2F1 NR2F2 NR4A2 NR5A2 NRCAM NRDC NRG1 NRGN NRK NRP1 NRTN NRXN3 NSG1 NT5C1B NTF3 NTN1 NTN4 NTRK2 NTS NUDT10 NXPH2 NYNRIN OAF OAS1 ODAD2 ODAM ODAPH OGFOD1 OGFRL1 OIT3 OLFM1 OLFM3 OLR1 OPRK1 OPTN ORC1 ORM1 OSBPL3 OSBPL6 OSGIN2 OSMR OSR1 OSR2 OTOGL OTX2 OXGR1 P2RY1 P2RY6 PABIR1 PABIR3 PABPC1L PABPC4L PABPC5 PABPN1 PACSIN1 PAG1 PAIP2B PAK6 PALD1 PALLD PALM3 PAPLN PAPPA PAPPA2 PAQR5 PAQR8 PAQR9 PARM1 PARP14 PARP8 PARP9 PASK PATJ PAX2 PAX3 PAX6 PBLD PCDH10 PCDH11Y PCDH15 PCDH17 PCDH20 PCDH7 PCDH8 PCDH9 PCDHAC2 PCDHB10 PCDHB14 PCDHB6 PCDHGA4 PCGF3 PCOLCE PCOLCE2 PCSK2 PCSK5 PCSK9 PCYT1B PDCD2L PDE1A PDE3A PDE4D PDE4DIP PDE7B PDE8B PDGFC PDGFD PDGFRB PDK3 PDK4 PDLIM3 PDP1 PDPN PDXDC1 PDZD4 PDZK1 PDZRN4 PEAR1 PECAM1 PELI1 PELO PENK PF4 PGAM5 PGAP4 PGBD5 PGCKA1 PGM5 PHACTR2 PHC1 PHEX PHF21B PHKA2 PHLDB2 PI15 PIEZO2 PIF1 PIGH PIGM PIGZ PIK3C2A PIK3C2G PIK3C3 PIK3R5 PIM1 PIM2 PIP5K1B PIPOX PITPNC1 PITX1 PIWIL4 PKD1L2 PKIA PKN2 PKNOX2 PKP4 PLA2G2A PLA2G4A PLA2G5 PLA2G7 PLA2R1 PLAAT3 PLAAT5 PLAC9 PLAGL1 PLAT PLAU PLCE1 PLCG2 PLCH1 PLCXD3 PLD1 PLD5 PLEKHA2 PLEKHA6 PLEKHA8 PLEKHG1 PLEKHG4B PLEKHH2 PLG PLK1 PLLP PLN PLP1 PLP2 PLPP2 PLPP3 PLPP4 PLPPR5 PLSCR2 PLXNA2 PLXNA4 PLXNC1 PMAIP1 PMEPA1 PMP22 PNKD PNLIPRP2 PNMA2 POF1B POLR1B POLR3G POP1 POPDC3 PORCN POSTN POU5F1B PPARA PPARG PPARGC1A PPEF1 PPIC PPM1A PPM1E PPM1L PPM1N PPP1R16B PPP1R1A PPP1R3C PPP2R2C PPP2R5C PPP4R4 PRAC1 PRDM1 PRDM14 PRDM6 PREX1 PREX2 PRICKLE1 PRICKLE2 PRIMA1 PRKAA1 PRKCD PRKCE PRKCH PRKCQ PRLR PROK1 PROX1 PRR15 PRR16 PRR5 PRR5L PRRG4 PRRX1 PRSS12 PRSS2 PRSS23 PRTG PSD3 PSME4 PSTPIP2 PTBP2 PTCHD4 PTGDR PTGDS PTGER4 PTGES PTGIR PTGR1 PTGR3 PTGS2 PTH1R PTH2R PTK2 PTK2B PTN PTPN3 PTPRE PTPRO PTPRR PTPRZ1 PTX3 PWWP3B PXDC1 PYCARD PYGO1 QKI RAB17 RAB27B RAB37 RAB39B RAB3B RAB40B RAB7B RABGAP1L RAC2 RAD54B RAI2 RALGPS2 RALYL RAMP1 RANBP3L RAPGEF5 RARB RARRES1 RASAL2 RASEF RASGEF1A RASGRP3 RASL12 RASSF10 RASSF4 RBFOX3 RBKS RBM14 RBM24 RBM43 RBM46 RBM5 RBMS3 RBP4 RBP5 RBPJ RBPMS2 RCAN1 RCAN2 RCN3 RCOR3 RDH10 RDM1 RECK REEP1 RELN REN RERG RET RFC3 RFLNB RFPL2 RFPL3 RFX4 RFX6 RGCC RGMA RGMB RGS1 RGS13 RGS16 RGS17 RGS18 RGS4 RGS5 RGS7 RHAG RHEBL1 RHOJ RHOU RIMKLB RIN2 RIPOR2 RIPOR3 RIPPLY3 RIT2 RLN2 RNASE1 RNASE4 RNASE6 RNASEL RNF125 RNF175 RNF182 RNF19B RNF213 RNF24 RNF43 RNFT1 ROBO4 RORA RPAIN RPRM RPRML RPS6KA2 RRAD RRAGD RRP9 RSPO2 RSRP1 RTKN2 RTL9 RTN1 RTN4R RUBCNL RUNX1 RUNX1T1 RUNX2 RXRA RYR2 RYR3 S100A3 S100A4 S100B S100Z S1PR1 SACK1B SACK1F SALL1 SALL3 SALL4 SAMD1 SAMD11 SAMD3 SAMD5 SAMHD1 SAPCD2 SBSPON SCAF11 SCAI SCARB1 SCD5 SCG2 SCG3 SCG5 SCGB3A2 SCIN SCLT1 SCLY SCML1 SCML4 SCN7A SCUBE3 SDK1 SEC14L2 SEC24A SEC61A2 SECISBP2L SEL1L3 SELENOM SELENOP SEMA3A SEMA3C SEMA3E SEMA3G SEMA4G SEMA5A SEMA6A SEMA6B SEMG1 SERAC1 SERF2 SERHL2 SERPINA7 SERPINB9 SERPINC1 SERPIND1 SERPINE1 SERPINF1 SERTAD4 SESN3 SEZ6L SFRP1 SFRP5 SFXN3 SGCG SGMS2 SGSM2 SH2B3 SH3BGR SH3GL2 SH3RF2 SH3RF3 SHC3 SHD SHFL SHH SHISA2 SHISA3 SHISA6 SHISA9 SHOX2 SI SIAE SIK1 SIRT2 SIX1 SKAP2 SLA SLC10A4 SLC12A6 SLC13A1 SLC13A2 SLC15A1 SLC15A2 SLC16A10 SLC16A14 SLC16A4 SLC17A5 SLC1A1 SLC1A2 SLC1A3 SLC1A4 SLC22A15 SLC22A23 SLC22A3 SLC22A4 SLC22A5 SLC22A7 SLC25A18 SLC25A21 SLC25A37 SLC25A45 SLC25A53 SLC27A2 SLC27A5 SLC28A2 SLC29A1 SLC2A10 SLC2A12 SLC2A13 SLC2A5 SLC30A10 SLC30A4 SLC30A7 SLC34A2 SLC35D1 SLC35D3 SLC35F1 SLC35F2 SLC35F3 SLC35G1 SLC38A4 SLC38A5 SLC39A2 SLC39A5 SLC39A8 SLC41A2 SLC44A1 SLC44A3 SLC44A5 SLC47A1 SLC4A11 SLC4A4 SLC4A7 SLC4A8 SLC51A SLC51B SLC5A12 SLC5A3 SLC5A9 SLC60A2 SLC6A11 SLC6A13 SLC6A14 SLC6A15 SLC6A4 SLC6A6 SLC7A14 SLC7A2 SLC7A3 SLC7A8 SLC7A9 SLC8A1 SLCO1A2 SLCO2A1 SLCO2B1 SLCO4A1 SLCO4C1 SLF1 SLFN5 SLIT2 SLIT3 SLITRK2 SLITRK5 SLITRK6 SLN SLPI SMAD3 SMARCA1 SMARCA2 SMCO3 SMIM12 SMOC2 SMPD1 SMPDL3A SMPDL3B SMTNL2 SMYD2 SNAI1 SNAI2 SNAP25 SNCA SNCAIP SNTB1 SOBP SOHLH2 SORBS1 SORBS2 SORCS1 SORD SOS1 SOWAHA SOX17 SOX2 SOX3 SOX6 SOX7 SOX8 SOX9 SP100 SP110 SP140L SP5 SPACA6 SPAG16 SPARCL1 SPATA18 SPATS2L SPECC1 SPHKAP SPIDR SPIN3 SPINK1 SPINK5 SPMIP5 SPNS2 SPON1 SPON2 SPP1 SPRY1 SPRY4 SPSB1 SPTBN1 SPTLC3 SPX SRGAP1 SRPX SRPX2 SRSF1 SSH1 SST SSX1 ST3GAL1 ST3GAL6 ST6GAL1 ST6GAL2 ST6GALNAC2 ST6GALNAC5 ST7 ST7L ST8SIA1 ST8SIA2 ST8SIA3 ST8SIA4 STAC STAMBPL1 STAR STARD13 STAT2 STC1 STEAP1 STEAP2 STK17B STK33 STMN2 STS STXBP6 SULF1 SULT1A1 SULT1C2 SULT1C4 SULT1E1 SULT2A1 SUSD2 SUSD3 SUSD4 SUSD5 SV2B SVEP1 SVIP SYBU SYK SYN2 SYNE1 SYNGR3 SYNM SYNPO SYNPO2 SYT11 SYT13 SYT4 SYT6 SYTL2 TAC3 TACC1 TACSTD2 TAF4B TAFA5 TAL2 TANC2 TAPBP TAS2R14 TBC1D2B TBC1D31 TBC1D8B TBX3 TCAF1 TCEAL2 TCERG1L TCF21 TCF24 TCIM TCN2 TDO2 TDRKH TEAD1 TECRL TEF TEK TENM2 TENM4 TENT5A TENT5C TESC TESMIN TET2 TEX15 TF TFAP2A TFAP2B TFEC TFPI TFRC TGFA TGFB2 TGFB3 TGFBI TGFBR3 TGM2 THADA THAP2 THBD THBS1 THBS2 THEMIS2 THRB THSD4 THSD7A THY1 TICRR TIMM10B TIMP3 TJP2 TKT TLCD2 TLE2 TLE4 TLN2 TLR3 TLR4 TM2D1 TM6SF1 TM6SF2 TMC4 TMC5 TMCC3 TMEM117 TMEM119 TMEM121B TMEM131L TMEM132B TMEM132C TMEM132D TMEM139 TMEM144 TMEM150C TMEM176A TMEM182 TMEM207 TMEM255A TMEM31 TMEM37 TMEM51 TMEM54 TMEM63A TMEM74 TMEM86B TMEM88 TMEM8B TMLHE TMOD1 TMOD2 TMPRSS11E TMPRSS2 TMT1B TMTC1 TMX3 TNFAIP3 TNFAIP6 TNFRSF10A TNFRSF11A TNFRSF11B TNFRSF19 TNFSF11 TNFSF13B TNFSF15 TNFSF9 TNMD TNNC1 TNNI1 TNNI3 TNNT2 TNPO1 TNS1 TOM1L2 TOP6BL TOR1AIP2 TOX2 TP53I11 TP63 TPCN2 TPD52L1 TPM1 TPM2 TPM3 TPPP3 TRA2A TRADD TRDN TRERF1 TRIL TRIM14 TRIM2 TRIM22 TRIM24 TRIM36 TRIM37 TRIM38 TRIM52 TRIM55 TRIM56 TRIM59 TRIM73 TRPA1 TRPC4 TRPC5 TRPM3 TRPM6 TRPV2 TSHZ1 TSHZ2 TSHZ3 TSLIG3A TSPAN15 TSPAN2 TSPAN5 TSPAN7 TTC17 TTC3 TTC39B TTC9 TTLL5 TTYH1 TTYH2 TUBB1 TWF1 TWIST1 TXLNG TXNIP TYRP1 TYW3 UACA UBASH3B UBE2D3 UBE2QL1 UCP2 UGT2B28 UGT2B4 UGT8 UNC5C UNC5D UNC79 UPK1B UPK3A UQCR10 USB1 USP15 USP31 USP34 USP44 USP46 UTP20 VASH2 VAV3 VEGFC VEPH1 VGLL1 VGLL3 VIT VPS13C VPS53 VRTN VSIG1 VSIG10 VSNL1 VSTM2A VTCN1 VTI1A VWA5A VWF WDR27 WDR35 WDR4 WDR5B WFDC1 WIF1 WIPF3 WNK3 WNT2 WNT2B WNT3 WNT5A WNT6 WSCD1 WT1 XKR4 XPO4 XPO5 YIPF4 ZAP70 ZBBX ZBED2 ZBED8 ZBTB1 ZBTB16 ZBTB20 ZBTB47 ZC3H11A ZC3H12C ZC3HAV1L ZDHHC2 ZDHHC23 ZEB1 ZEB2 ZFHX3 ZFHX4 ZFP69B ZFPM2 ZFR2 ZFX ZG16 ZGRF1 ZHX1 ZIC1 ZIC2 ZIC3 ZIC5 ZNF101 ZNF114 ZNF117 ZNF124 ZNF202 ZNF235 ZNF280A ZNF280B ZNF296 ZNF302 ZNF341 ZNF345 ZNF439 ZNF467 ZNF503 ZNF611 ZNF614 ZNF638 ZNF641 ZNF649 ZNF678 ZNF70 ZNF703 ZNF704 ZNF750 ZNF792 ZNF827 ZNF83 ZNF846 ZNF852 ZNF862 ZNF90 ZNF93 ZSCAN10 ZSWIM5 ZXDA ZYG11A

Column: npjsba20161-s5.xls-Sheet1-Unnamed_21
Caption: S2; for all others please see the Supplementary Material (Supplementary Tables S1, S3 and **S4**)  Click here for additional data file
Genes (803): A1CF A2M ABAT ABCG2 ACKR3 ACTA1 ACTA2 ADGRB3 ADGRG1 ADH1A ADM ADORA2B AFP AGT AGTR1 AHNAK AHSG AHSP AK4 AKAP9 AKR1C1 AKR1C2 AKR1D1 AKT3 ALAS2 ALB ALDH1A1 ALDH5A1 ALDOB ALPL AMBP AMIGO2 AMPH ANGPTL3 ANK2 ANKRD36B ANOS1 ANXA1 ANXA3 ANXA4 AP1M2 APLNR APLP1 APOA1 APOA2 APOA4 APOB APOC1 APOC2 APOC3 APOE APOH APOLD1 APOM APPBP2 AQP1 AQP3 ARG1 ARG2 ARHGAP45 ARHGDIA ARHGEF40 ARL4C ARNT2 ASCL1 ASGR1 ASS1 ATF3 ATP1A2 ATP1A3 ATP7B ATP8A1 ATRX ATXN1 B3GALNT1 B3GNT2 B4GALT4 BACH2 BAMBI BAZ1A BCHE BCKDHB BCL11A BCL11B BHLHE40 BHLHE41 BLVRB BMP2 BNIP3 BPGM BST2 C14orf132 C3orf52 CA2 CA3 CA4 CALCB CALM1 CALR CAPG CAPN6 CASQ2 CCKBR CCN1 CD1D CD2AP CD302 CD36 CD44 CD55 CD9 CDC42BPA CDC42EP3 CDH1 CDH3 CDH6 CDK5R1 CDK7 CDX2 CDX4 CEBPB CEBPD CENPF CENPI CEP83 CFB CFLAR CGA CHMP2B CHST2 CHST7 CITED2 CLDN10 CLDN3 CLDN4 CLDN6 CLDN7 CLU CMPK1 CNIH4 CNR1 CNTNAP2 COA1 COBLL1 COL11A1 COL15A1 COL4A6 COL5A1 COL9A3 COQ2 COXFA4L2 CPB2 CPS1 CREG1 CRH CRIP2 CSH1 CSH2 CSRNP3 CSRP3 CST1 CTH CTNND2 CTSK CTSV CUX2 CXCL12 CXCL14 CYB5A CYP1B1 CYP26A1 CYP26B1 CYP3A7 DACH1 DARS1 DCLK1 DCPH1 DCX DDC DDX17 DDX3Y DERA DES DIAPH2 DIRAS2 DKK2 DLAT DLK1 DLX2 DMD DMXL2 DNAJB1 DNAJC12 DNAJC6 DNM1 DNMT3B DOCK9 DOK4 DPPA4 DPYSL4 DSC2 DSC3 DSG2 DSP DUSP1 DUSP9 DZIP1 EBF2 EDN3 EDNRA EDNRB EFNA1 EGLN1 EGR1 EIF1 EIF1AX EIF1AY EIF4E ELAVL2 ELAVL4 ELK3 ELOVL6 EMX2 ENC1 EOGT EPAS1 EPB42 EPCAM EPHA3 EPS8 ERG ESRP1 EZR F11R F2 F2RL1 FABP1 FABP5 FABP7 FAM162A FAM216A FAP FAT4 FGA FGB FGF17 FGF3 FGG FKBP1B FLI1 FLRT2 FOLR1 FOS FOSB FOSL2 FOXD1 FOXF1 FOXG1 FRAT2 FRMD4A FST FUT8 FZD5 FZD6 G0S2 GABRP GAD1 GADD45B GALNT12 GAP43 GAS2 GASK1B GATA3 GATA6 GCA GCH1 GCNT1 GCNT2 GGA2 GINS4 GMFB GNAS GNG3 GNL3L GPM6A GPR20 GPR37 GPRC5C GPX7 GREM1 GRHL2 GRIA2 GSTA1 GSTM3 GUCA1A GYG2 GYPA GYPB H1-1 H2AC6 H2BC21 HAL HAMP HAND1 HAPLN1 HAS2 HBB HERC5 HESX1 HEXIM1 HGF HHEX HILPDA HK2 HMGCS2 HOPX HOXA1 HOXA10 HOXA5 HOXA6 HOXB9 HOXC10 HOXD1 HOXD10 HOXD3 HRG HS3ST1 HSD17B2 HSPA1A HSPA6 HSPB7 HTATIP2 ID4 IER5 IFI16 IFITM1 IFT74 IGFBP1 IGFBP5 IGFBP6 IGFBP7 IGSF1 IL11RA IL6ST INA INSIG2 INSM1 IQGAP1 ISL1 ITGA4 ITIH1 ITIH2 ITM2A ITPR1 JAK1 JAM2 JUN KBTBD11 KCNK12 KCNS3 KCTD12 KDM5D KDM6A KDR KIF18A KIF5C KLHDC8A KLHL41 KMT5B KNG1 KRT18 KRT19 KRT23 KRT7 KRT8 KTN1 KYNU L1CAM L1TD1 LAMA2 LAMA4 LAMP2 LARP4 LDB3 LEF1 LEFTY2 LEPR LGALS3 LGALS8 LGR4 LGR5 LHX2 LIMCH1 LIN28A LIPC LIPG LOX LPAR1 LPAR6 LPGAT1 LRRC17 LRRN3 LSM5 LSR LY6E LY6G6D LYN LYPD1 LYSET MAB21L1 MAB21L2 MACF1 MACROH2A1 MAFF MAGI2 MAP1B MAP3K9 MAP7 MAPT MBD2 MBNL1 MBNL3 MCOLN3 MECOM MEGF9 MEOX1 MEOX2 MFHAS1 MICA MKRN1 MLLT3 MME MMRN1 MOXD1 MPPED2 MPZL1 MRC1 MREG MRS2 MT1E MT1F MT1G MT1H MT1X MT2A MTCL1 MTDH MTHFD2 MTTP MTUS1 MXRA5 MYCBP MYF5 MYF6 MYH3 MYH6 MYL1 MYL11 MYL2 MYL3 MYL7 MYLK3 MYO6 MYOF MYOZ2 N4BP2L2 NAA15 NAALAD2 NAMPT NAV2 NAV3 NBEA NCALD NDRG1 NEB NEBL NECTIN3 NEFL NEFM NEUROD1 NFIB NHERF1 NHLH1 NHLH2 NID2 NKX2-2 NKX2-5 NMU NOVA1 NPPA NPPB NPR3 NPY NPY1R NQO2 NR2F1 NR2F2 NR3C1 NRBF2 NRIP1 NRN1 NRTN NRXN3 NSG2 NTRK2 NTS OLFM1 OLFML3 OLIG2 ORM1 OSBPL10 OVOL2 OXR1 P4HA1 P4HA2 PAH PAMR1 PAWR PAX6 PAX8 PCDH7 PCDH8 PCDH9 PCDHGA3 PCDHGC3 PCNX1 PCP4 PCSK5 PCYOX1 PCYT1B PDE10A PDGFA PDGFC PDK1 PDLIM1 PDLIM2 PDLIM3 PDLIM5 PDZK1 PEG3 PERP PF4 PFKFB3 PFKP PGK1 PHLPP1 PHOX2B PIBF1 PIK3CB PIK3R3 PITX2 PKP2 PLAT PLCB1 PLG PLOD2 PLP1 PLPP2 PLPPR1 PMAIP1 PMEL PMEPA1 PMP22 PNMA2 PNP PODXL POLI POU3F2 POU4F1 POU5F1B PPBP PPFIBP1 PPL PPM1H PPP1R17 PPP1R3C PRL PROM1 PRRX1 PRSS23 PRSS8 PSPH PTPRG PTPRN2 PTX3 RAB11FIP1 RAB22A RAB25 RAB38 RAB3B RAB9A RALA RARRES2 RBM25 RBM47 RBP4 RBPMS REEP1 RELN RGCC RGS10 RGS13 RGS4 RGS5 RHAG RIPPLY3 RNF128 RPP25 RPS6KA2 RRAD RRAGD RRAS2 RSRP1 RTN1 RUBCNL RUFY3 RUNX1T1 S100A10 S100P SALL1 SAT1 SAXO6 SCG3 SCN3A SCNN1A SCRG1 SCUBE2 SDC1 SDC4 SEC24D SELENOP SEMA6A SERINC5 SERPINA1 SERPINA5 SERPINA6 SERPINB9 SERPINC1 SERPIND1 SERPINE2 SERPINF2 SETBP1 SFRP1 SGCD SHANK2 SHOX2 SHTN1 SIX2 SKAP2 SLC16A1 SLC16A3 SLC1A1 SLC25A12 SLC2A1 SLC2A3 SLC30A10 SLC30A5 SLC35D1 SLC35F2 SLC39A4 SLC39A8 SLC4A1 SLC7A11 SLC7A8 SLN SMAGP SMARCD3 SMC3 SMPX SNAP25 SNAPC1 SNCAIP SOBP SOCS2 SORBS2 SORL1 SOX10 SOX11 SOX15 SOX17 SOX9 SPAG4 SPAG9 SPARCL1 SPINK1 SPINT1 SPINT2 SPOCK1 SPTA1 SRGAP3 SRGN SRRM2 SRSF11 SRSF6 SST ST18 ST3GAL6 STC1 STC2 STEAP1 STK39 STMN2 STMN4 STOM STX3 SULF1 SULT1E1 SWAP70 SYNPO SYT11 TAC1 TAGLN TAGLN3 TBC1D9 TBL1X TBXT TCIM TDO2 TF TFAM TFAP2B TFAP2C TFPI TFPI2 TGFBR3 TGIF1 THBD THSD7A TIMP3 TJP2 TLE4 TM4SF4 TMED7 TMEM135 TMEM204 TMEM255A TMEM45A TNC TNFAIP3 TNFRSF21 TNMD TNNC1 TNNC2 TNNI1 TNNT1 TNNT2 TNS1 TOB1 TOM1L1 TOP1 TOX TPD52 TPP1 TPST2 TRAK2 TRANK1 TRIL TRIM2 TRIM36 TRPS1 TTC3 TTR TTYH1 TUBB2A TWIST1 TYRO3 UNG UPP1 USP34 UST VAMP8 VANGL1 VASH1 VCAM1 VEGFA VEGFD VRTN VTCN1 VTN VWA5A WDR47 WIF1 WNT4 WNT5B WT1 WWP1 XK ZBTB16 ZBTB20 ZC3HAV1 ZEB1 ZFHX3 ZFHX4 ZIC1 ZIC3 ZKSCAN1 ZMYM2 ZMYM6 ZNF217 ZNF451 ZNF652 ZNF711 ZNF91
